Source: Rummagene, which extracts columns of genes from supplementary tables. Genes are given as human symbols even where the study used another organism, and not in the table's order.

Genes (11): APC, BRAF, EGFR, ESR1, KRAS, MAP2K1, MET, NRAS, PIK3CA, SF3B1, TP53
Column: MOL2-15-57-s001.docx-2-Table_S2_Pre-analytical_variables_in_samples_containing_outliers_3
Caption: cases, samples contained TSVs that were either outlier or showed agreement (Table 2A,B, Table **S2**)  Table S1. (A) Correlation among (pre)analytical factors in NGS. (B) Correlation among (pre)analytical factors in ddPCR Table S2. Pre‐analytical variables in samples containing outliers  Click here for additional data file

Paper: PMC7782075
